Gene lists read by software from the paper's tables and supplementary files (Rummagene). Names were converted to human gene symbols, whatever the organism studied; row order is not kept.

Genes (7): AKR1B10, ALDH1A1, BNIP3, IFI6, NME1, RNASE7, SAMD4A
Column: ijms-24-10853.pdf-3-Gene_Name

Paper: PMC10341685
